Paper: PMC5299061
Gene lists read by software from the paper's tables and supplementary files (Rummagene). Names were converted to human gene symbols, whatever the organism studied; row order is not kept.

Column: v1.xml-Table_1-Gene
Genes (14): BCL2 BCL2L11 C1QA CYBB DNASE1 DNASE1L3 MBL2 PTEN PTX3 SAA1 TIMD4 TNFRSF13B TNFSF13B TP53

Column: v1.xml-Table_1-Encoded_Protein
Genes (10): BCL2 CYBB DNASE1L3 MBL2 PTEN PTX3 TIMD4 TNFRSF13B TNFSF13B TP53
